Paper: PMC4913906 (part 2 of 2)
Gene lists read by software from the paper's tables and supplementary files (Rummagene). Names were converted to human gene symbols, whatever the organism studied; row order is not kept.

Column: pone.0157776.s014.xlsx-c_CpG_Annotation-UCSC_REFGENE_NAME
Caption: **S14 Table**  Significant cis- and trans- mQTL CpG sites that are also reported to show differential methylation in Nilsson et al. [15].Sheet a: Identified cis-mQTL CpG sites that are reported in Nilsson et al. [15]. Sheet b: Identified trans-mQTL CpG sites that are reported in Nilsson et al. [15]. Sheet c: Additional annotation data for CpGs present in sheet a, based on Infinium HumanMethylation 450 BeadChip. [25]. Sheet d: Additional annotation data for SNPs present in sheet a, based on HumanOmniExpress-12v1_J_Gene_Annotation_build37 (Illumina).(XLSX)  Click here for additional data file
Genes (73): SHROOM3, HLA-DPB1, PFKP, MNT, SLC9A3, TBCD, CLDN7, HLA-DRB1, MAML3, IGFBP7, TBC1D1, MTR, MYADML2, HOXB9, CARS2, HLA-B, WDR37, ANKRD11, ZNF592, SSUH2, EGLN1, BLMH, NEK7, RNF144A, INPP5A, TOP1MT, MYL10, RBM33, IFITM5, EFHC2, USHBP1, DCPS, OR2Z1, PLXND1, MRGPRX2, KRI1, HDAC4, SLC34A1, KCNB2, UNC119B, USP53, FRMD4B, CNTNAP1, USP30, STARD9, CATSPER4, ACP4, TSPAN18, PLEKHG3, REEP3, MICB, TEX2, HLA-C, ETS2, NPL, LMTK1, KNDC1, TMEM53, RASA3, RPS6KL1, RPS6KA2, COX19, FRK, VWDE, MPPED1, CREG1, GDF6, ARMS2, HLA-DRB5, ANKRD28, IL16, ITPR3, CD6

Column: pone.0157776.s014.xlsx-d_SNP_Annotation-snp_gene
Genes (202): PSORS1C1, COG2, TPSB2, VWA7, NOA1, POU5F1, EEIG1, KIF11, UTS2R, IL16, HTRA1, MBL2, RASA3, IDE, EGLN1, MARS2, TBCD, EXPH5, CARS2, NEK7, MAML3, PLEKHM1, DNAAF6, OR2Z1, ZNF696, PPP1R11, CEP290, DBNL, SSUH2, FXYD6, GPSM3, SARDH, SETDB1, GFUS, NFKBIL1, HORMAD1, TSPAN18, SHROOM3, IL13RA1, KITLG, PRDM16, USP30, EFHC2, HOXA3, INPP5A, FRK, FRMD4B, HLA-DPB1, REST, CRYBG2, RPS6KL1, MLF1, IL23R, HLA-C, AP1M2, GNB1, CHRAC1, CALCRL, PGAM2, NSF, RNF144A, CTSK, ATP6V1G2, ANGPT2, HOXA4, KLHL25, METTL27, CLDN3, ZNF678, RXRB, PFKP, KCNB2, PGGHG, POLM, TMIGD1, KLK1, POLR2K, GFM1, PLEKHG3, RETREG3, JMJD4, ARMS2, ADAMTSL4, CDSN, BCL10, LTA, ZNF592, KANSL1, TEDDM1, PSMC1, CCDC40, BLMH, BTNL2, BANP, CTDP1, DPM2, CALML6, TSBP1, PYCR3, WNT3, MLEC, MICB, TMEM270, NT5C3B, TOP1MT, TNF, RBM33, SIRAL1, ETS2, CREG1, HSD17B8, TBC1D1, CELF2, SLC9A3, TREH, MCM7, DDO, PHLDB1, NOTUM, SPRTN, HDAC4, FN3KRP, SPPL2C, C1orf52, SLC22A16, CCDC116, ELMOD2, GLI4, CSNK2B, UBE2E2, CERS2, MNT, MZT2A, PLCL1, WDR37, UPK3B, TCF19, ANKRD11, RPS6KA2, TPPP, CEP85, ZP3, CHLSN, IGFBP7, FOXRED1, TUBG2, DVL2, ARHGAP27, NAV2, CFAP74, GNA12, KRI1, MTR, GOLPH3L, USHBP1, SH3BGRL3, DDAH1, RBM41, DOCK11, RFTN2, POLR1H, MYL10, KNDC1, UBL4A, SLC34A1, TMEM53, HAUS2, GUCA2B, NRDE2, PLEKHA1, REEP6, ZDHHC4, TUBG1, APOBEC3G, DCPS, HOXB9, NUP62CL, RNF39, TRIM31, CATSPER4, RARRES1, CD6, COX19, CRHR1, TOX3, NPL, CNTNAP1, PLEKHA4, KCNQ1, PLXND1, AMZ1, FKBP11, CTSS, SPAG1, COLEC11, RING1, SNAP47, ACP4, HLA-DRA, ADAMTSL5, ANKRD28, CDKN2D

Column: pone.0157776.s014.xlsx-d_SNP_Annotation-snp_left_gene
Genes (253): TTYH3, SLC6A4, STH, SLC9A3, GPANK1, RFTN2, C6orf15, CCR10, COL26A1, MOB4, CD82, CXXC5, SRP14, HLA-DRA, IRF8, HLA-DPB1, RGS7BP, METTL27, TIRAP, WDR44, NFKBIL1, CRHR1, CFAP161, DDO, EDN1, PBX2, INSIG1, MZT2A, BTBD16, SGSM2, SSC4D, SH3BGRL3, TSBP1, GFM1, MCCD1, MICB, PYCR1, TUBA3D, UBXN11, HSD17B1, FGF18, ANKRD13C, DBNL, MAP2K6, RPS7, CEP85, GRID2IP, PRSS38, PYCR3, HLA-C, FOXRED1, CLGN, SLC15A3, COPS6, CLIC1, ATG4D, RAB40B, RLIG1, SEC11A, BAG6, LMTK1, CD52, GPR146, RNF220, C1orf52, MAPT, CEP72, SLC39A7, FRMD1, RETREG3, METTL24, FKBP10, HLA-DRB5, ZNF37A, YDJC, HFE, RNF144A, ANKRD28, FXYD2, HOXB9, MBL2, UTS2R, COASY, DDR1, SKOR1, STEAP3, MRGPRX2, TPSG1, HHEX, ETS2, TPSAB1, NR2F6, PCSK4, GLUL, TMEM52, PIP5KL1, RSRC1, DPM2, HOXA3, TCF19, SETDB1, SPDYE1, RAMACL, SAPCD1, BTNL2, ACADVL, LTA, JMJD4, KITLG, CERS2, DHX15, DOCK11, ATP6V1G2, DLST, RGS8, HLA-DRB1, DLX2, POU5F1, ERCC2, FN3K, ENSA, MLYCD, RNF39, HTR5A, REST, CDKN2D, NSF, NSFL1C, NUP62CL, UCP1, CLXN, TIGD5, RING1, ACTN2, PTGER3, GLI4, POLR2K, SCUBE1, ZNF33A, EIF4A3, TUBG1, CABP1, KLHL25, MGAT5B, HORMAD1, RGS14, HSD17B8, CA5A, POLR2B, EXOC2, VWDE, CTSK, ARMS2, KCNA5, NADK, HS2ST1, TRAPPC9, GAA, BLMH, SPRTN, DRC2, SOX1, NAXD, POLR1H, FAM120B, GPR32, KRI1, PSMC3IP, TMIGD1, SYDE2, CNPY1, SPPL2C, ABI1, ABHD11, MYADML2, CLDN3, DBH, ARNT, CLDN4, IER3, REEP6, H1-8, NLRP6, CCHCR1, DNAAF6, TBC1D16, ADAP1, COL11A2, LAGE3, EFHC2, IDE, TREH, NCR3, EXOC8, C1orf141, CCDC40, SPINK2, DTX2, TMEM255B, ARCN1, LMOD3, ATP6V0A1, HOXB8, GALNT9, ZRANB2, VNN1, GOLPH3L, PDHX, TRPM5, ZFP41, AMZ1, ECM1, DPYD, MARS2, SIRAL1, RSAD2, PLEKHA1, PSG1, TMTC3, CDSN, LTB, UBE3C, HLA-DQB1, HOXA2, MICA, HSD17B14, HOXA4, NOTCH4, PPP1R11, MORC4, SVOP, MBD4, PHLDB1, KIF26A, RPUSD4, TEDDM1, BOLL, RBM19, COPS8, APOBEC3F, ACP4, CTSS, HLA-B, GDF6, KCNK13, FOXJ3, RCOR3, CNKSR1, MAP3K14, LRRC57, AJAP1, ZNF696, BTD

Column: pone.0157776.s014.xlsx-d_SNP_Annotation-snp_right_gene
Genes (268): CTSK, MSX2, LSG1, METTL27, AGT, GTF2H4, MPPED1, ELMOD2, EEIG1, TMIGD1, STX6, MICB, PHF23, CRHR1, TNF, TRAF5, DNAAF6, PSG1, CD5, FOXRED1, SHH, AGBL1, ITPR3, UBL4A, CEP72, AGO2, RNF39, ANKRD28, EZH1, ZRANB2, CFAP74, ARMH1, KLHL10, CLDN4, TMEM270, RHO, STARD9, ZCCHC12, DPM2, PPP1R11, ALPK3, MCL1, CHRAC1, STH, REEP6, DCPS, ZDHHC13, BCL10, CALML6, PFN3, SLC1A2, UTF1, CDC16, USP30, SIRPB2, PPP1R13L, UCP1, DDX10, YPEL1, DTX2, TUBG2, ELN, LY6G5B, HOXA4, DNAJB6, UBXN11, IFITM5, KANSL1, RETREG3, PRAG1, UGT1A4, LRRC37A, TMTC3, PCDH15, ANXA9, NPHP4, RIMKLA, TBX5, TFPI, CALCRL, KCNJ16, RAMACL, ZNF696, RNASET2, SPACA7, SHROOM3, CALM1, PRSS38, CREG1, RING1, POLR1H, MAPT, DCBLD1, TBC1D9, ENSA, BMF, HFE, UGT1A5, UNC93A, MFSD1, DDAH1, NCR3, ARHGEF16, ZNF623, CARD14, ADAMTSL5, IDE, MAD2L1, APOM, SNAP47, TPSB2, CYP2W1, TSBP1, ALKBH2, MICA, KIF11, DDX6, KCNG2, AP1M2, DBI, IL23R, HLA-DRB5, ATP6V1G2, SLC39A7, CCN1, SCOC, NKX6-2, PLEKHH3, GFUS, HLA-DRA, RBM41, TPSD1, TCF19, NPL, BABAM1, POU5F1, PSMC3IP, HLA-DQA2, CCDC74A, ETS2, COL11A2, TSPAN18, UBE2E1, LMO4, ZNF750, FN3K, PPP1R15A, SPG7, AP4M1, CUX1, DMBT1, POLR2B, KLHL25, GUCA2A, UQCRB, OSGIN1, VPS52, SPAG1, PLEKHG3, UGT1A1, CRYBG2, DBX1, EN2, MLX, SAMD9, TMPRSS13, POU2AF2, DACT2, GPR146, PLXND1, CCDC116, GPER1, ATP6V1G3, ZNF592, RBM33, MRM2, LXN, VAV2, CLDN3, QTGAL, NEGR1, TERF1, CDKN2D, TUBG1, UTS2R, SAPCD1, SLC44A2, PIAS1, GLUL, SSUH2, UPK3B, WNT3, BOLL, BLMH, ST3GAL4, PDE5A, CPD, FRK, MARS2, ARMS2, LTA, HOXB9, VARS1, NT5C3B, INTS15, SLC22A16, CCKAR, KITLG, FABP2, SMIM23, HLA-C, EGLN1, DDR1, EIF4A3, OR2Z1, TOP1MT, HOXA3, HHEX, TRIM40, RCSD1, STARD5, HLA-B, SATB2, RXRB, HORMAD1, NOA1, GALNT15, NOTCH4, CTSS, BTNL2, NOTUM, HLA-DQA1, TMEM52, ZNF469, ZNF683, PLK5, SPPL2C, TREH, ALLC, EXOC6, MSH5, GOLPH3L, C1orf52, ARF3, UBE2E2, SPTB, CERS2, GUCA2B, GAA, VNN2, PLCL1, SH3BGRL3, RNF19A, PSD2, HTRA1, UGT1A3, CTH, WNT9A, GNA12, PGF, SRPRA, DEPDC1B, PGAM2, ITGA6, CD52, TRIM31, IL13RA1, PSORS1C2

Column: pone.0157776.s020.xlsx-correlations_between_expression-Gene_Symbol
Caption: **S20 Table**  Association between DNA methylation and gene expression in human adipose tissue.(XLSX)  Click here for additional data file
Genes (157): CHRNA5, PCDHB9, GRK4, LDHC, NKTR, CHRFAM7A, GABBR1, VARS2, ZCCHC14, RIMBP2, F8, NQO2, CPE, DEFB1, EEF2, PIWIL2, CRYBB1, TDRD9, ZFPM2, PCDHB16, ARHGEF10L, WDR6, SMOC2, TPO, PTPN20, SHANK1, XRRA1, ZFP57, HLA-DRB5, ZNF589, MBOAT7, SLFN12, SLC5A11, OMA1, CDK11A, SCUBE2, NDC80, ZNF132, ADCK2, MAPK8IP1, RFX8, GSTM3, TBX5, MSX1, PCLAF, GSTT1, DEFA3, B4GALNT2, PSMD13, CETP, FGFR2, MESD, PDZK1, ZNF606, GOLGA8B, CHRNE, METTL27, NBPF3, AKAP11, ZNF550, TRIO, RAB24, MAPDA, ZNF236, S100A1, RCC1L, PSMD5, KCNRG, FAS, ATG2A, NUP210L, USP6, SMURF2, ABHD12, OR51E1, CLHC1, LRP11, DDX43, NAAA, PCDHB11, HOXB8, NT5C3B, GSTM2, PM20D1, THNSL2, TNNI1, AMT, SULT1C2, PYROXD1, TRIP13, ZFHX4, ATG12, H4C7, RBM19, CCDC144A, PCDHB14, GPX7, POLR1A, KLRG1, ASH1L, HTATIP2, PAX3, PEX6, GIMAP5, PCNX1, SLC52A2, IMP4, PRICKLE4, TTC3, ARMC12, PAX8, PCDHB8, LURAP1, LRRC37A2, KPNA2, INPP5A, MDGA1, TAS2R43, PCDHB5, SHOX2, HLA-DQB1, GABARAP, LRRC20, GABRB3, IHO1, SIX1, GSTM1, CUTA, MYO18A, GLB1L, ATP11A, TDRD1, HFM1, ZNF544, PRH1, PRR5, GMEB1, MYEOV, SPESP1, CPSF1, YEATS4, GNL1, MBLAC2, AS3MT, TRMT44, ANKRD2, RAB29, GSTM5, PSENEN, NMRAL1, ZNF232, TMBIM1, MARCO, ZIC1, HLA-DQA1, MCOLN2, TRNAU1AP

Column: pone.0157776.s015.xlsx-a_Cis_mQTLs_with_BMI-Gene
Caption: **S15 Table**  Significant cis- and trans- mQTL CpG sites that are also reported to show significant associations with BMI and HbA1c in Rönn et al. [48].(XLSX)  Click here for additional data file
Genes (199): EIF5, TEX29, CTSZ, MYO1D, HDAC4, KRT82, KCNA10, SH3RF3, ZBTB46, NPLOC4, KIF26B, TNFRSF11B, PCGF3, MRPL48, ALDH1L1, CETP, SLC35F1, YEATS4, ZXDC, ETS2, LIMD1, ARMH1, SRRM4, RBM20, VWA5B1, GNPDA1, ADAMTS16, EIF2B1, RFLNB, NMUR1, EFHC2, TONSL, SYNGAP1, KCNIP1, PGBD5, HAPLN1, BCL3, LCN10, CCDC33, FOXK2, ADAM32, TMCC2, MUCL3, TYW2, ESYT2, DLGAP2, TENT4A, DPY19L1, DNAJC15, H6PD, XXYLT1, COL23A1, GIPR, KRTAP11-1, TNFRSF13B, ARHGEF10, TBC1D1, RAD23A, TRPV3, LRRC34, MICB, VSTM4, RTP2, ZNF516, GINS4, PCDHB8, JPH3, PRMT7, IKZF2, FAM3D, PRODH, CRYBB1, ZFYVE28, IFITM5, DNAAF5, PAQR4, CNNM4, ADPRM, IL6, PSORS1C1, ADK, NOP10, SCGB2B2, HLA-DOB, PRRC2A, MUC21, HTT, RECK, SSUH2, QTGAL, GRID2IP, LSG1, AP2A2, DIP2C, AMZ1, ZG16B, WNT11, OLFML1, PPFIA2, TIRAP, HLA-G, SLC28A2, BTNL9, GPLD1, NID2, MYO16, PKD1L1, ENTREP2, RASA3, SLC7A5, TIAM2, APOC2, SND1, ADAMTS17, KLHL25, COG1, BRIP1, WDR86, MORN1, GALNT18, SV2C, SORL1, CTNND2, CLMN, ACOXL, ZFR2, WWOX, ACTN2, MCM9, POU2AF1, SLC35B4, CSMD1, SORD, CMC2, EXOC3L4, OR10AD1, MEST, USP53, TRIM60, USP30, HLA-DPA1, MAP3K1, EEPD1, LCN15, RFWD3, GALNT2, RGS6, ERCC6, NINL, PM20D1, AXDND1, HFE, TF, PIM3, KNDC1, TNXB, SLC35D1, BCORL1, NSMCE2, EMC2, PCBD1, CELSR1, ASCL2, FAM241B, VASH1, GFPT1, ZFAND2A, EMC4, PLEKHA6, CLDN23, FGD6, FAM9C, XYLT1, IFT52, WDR90, NFIL3, NR5A1, HACE1, MYT1L, EEF1AKMT1, SLFN12, SCARA5, RASD2, TRPV2, ADAM19, SFRP2, PTX4, BTNL2, COL5A3, LMF1, ZHX2, EFCAB12, ARHGAP22, TAPT1, NDUFS7, PLSCR1, C2orf80, F10, TRIM35

Column: pone.0157776.s015.xlsx-c_Cis_mQTLs_with_HbA1c-Gene
Caption: **S15 Table**  Significant cis- and trans- mQTL CpG sites that are also reported to show significant associations with BMI and HbA1c in Rönn et al. [48].(XLSX)  Click here for additional data file
Genes (14): ALOX5, CFAP251, CHD1L, KLHL32, CPLX1, DNAAF11, WDR20, HDAC4, NCLN, SH3TC1, INTS1, USP10, MTMR10, CYBA

Column: pone.0157776.s004.xlsx-cis_mQTL_-_Gwas_Catalog-Reported_Gene_s; pone.0157776.s004.xlsx-cis_mQTL_-_Gwas_Catalog-Reported_gene
Caption: **S4 Table**  Identified cis-mQTL SNPs that are also reported as disease SNPs in GWAS catalog [27].SNPs that are found directly in the catalog are marked with grey, and ones that are found to be in LD with GWAS catalog SNPs with white. LD proxy analysis performed using SNAP (1000 Genomes project, CEU population panel, r2 > 0.8, distance limit 500kb) [86].(XLSX)  Click here for additional data file
Genes (60): CELSR2, GIPR, APOA5, SH2B1, LRP1, LYPLAL1, ACADS, TBCE, TRPS1, RPTOR, PDGFC, CCNL1, GCKR, PLEC, SLC2A4, KNG1, ALPL, BUD13, ZPR1, MTCH2, CENPM, TRIAP1, IGSF9B, ARAP1, SPECC1, FADS2, FRK, TMEM258, PDX1, PSRC1, CYP7A1, LCAT, KCTD15, FADS1, EDC4, PCSK9, ITPR3, PHGDH, MACO1, PLA2G7, SYN2, GRB10, ADCY9, ACADM, HECW1, ZNF585B, SPTY2D1, GNL3, DGKB, LEPR, STARD3, ABO, CETP, PPP4R3B, GLTP, BDNF, SORT1, SORCS2, SLC10A6, SCARB1

Column: pone.0157776.s004.xlsx-cis_mQTL_-_Gwas_Catalog-Mapped_gene
Genes (54): RABEP2, DLG4, SPECC1, GFOD2, ABO, IGSF9B, FADS2, APOA5, PSKH1, ADCY3, BUD13, STARD3, TMEM258, ARAP1, SH2B1, FRK, GPSM2, GRB10, DPEP3, PDE3B, PABPC4, PDGFC, PCSK9, SLC10A6, MTCH2, DPEP2, PPP4R3B, KNG1, GCKR, ZNF585B, FADS1, CENPM, SLC2A4, RPTOR, BDNF, SORCS2, ITPR3, GIPR, CELSR2, PSRC1, MACO1, PLA2G7, PLEC, PBRM1, ZPR1, TRPS1, EDC4, SPTY2D1, CETP, PHGDH, SYN2, ADCY9, TBCE, NUTF2

Column: pone.0157776.s004.xlsx-cis_mQTL_-_Gwas_Catalog-GeneName
Genes (75): CELF1, GNL3, SORCS2, CYP7A1, ITPR3, MTCH2, CFAP36, ARAP1, ATXN2L, PDGFC, MACO1, PABPC4, TCAP, CLDN7, DLG4, TMEM258, DPEP2, DPEP3, PPP4R3B, PNMT, CENPM, ZNF585A, GIPR, ADCY9, SPI1, AKNAD1, SPECC1, MYRF, MLEC, TDRD6, STARD3, CYP2R1, BDNF, SPTY2D1, NUP160, SLC25A27, CETP, TMEM50A, IGSF9B, R3HDM2, KNG1, LCAT, SYN2, PNPT1, FRK, PLEC, B3GALNT2, RANBP10, LEPR, RABEP2, GRB10, ACADM, APOA5, PDE3B, TUFM, UNC119B, PTPN13, CELSR2, ZNF585B, RHCE, ATP2A1, GCKR, DVL2, NUTF2, ADCY3, DNAH10, PSKH1, CCDC92, TRPS1, PBRM1, EDC4, ABO, SLC39A13, RPTOR, PHGDH
